Paper: PMC8044133 (part 1 of 9)
Gene lists read by software from the paper's tables and supplementary files (Rummagene). Names were converted to human gene symbols, whatever the organism studied; row order is not kept.

Column: 41467_2021_22368_MOESM8_ESM.xlsx-deg_PTVCAM1vsPT-Differentially_expressed_genes_in_PT_VCAM1_vs_PT
Caption: tubule to identify 464 differentially expressed genes with an absolute log-fold-change of at least 0.2**5**  Supplementary Data 5
Genes (421): AASS, ABCB1, ABCC1, ABCC2, ABHD6, ACACB, ACO1, ACSF2, ACSL1, ACSM2A, ACSM2B, ACSM3, ACTB, ADAMTS16, ADGRG6, ADRA1B, AFM, AFMID, AGBL4, AGXT2, AHNAK, AK4, AKAP12, AKT3, ALDH1L1, ALDH6A1, ALDOB, ALPK2, AMN, ANKRD33B, ANKRD6, ANO9, AOPEP, APBB1IP, APP, ARHGAP26, ARHGAP29, ARSB, ASPA, ASS1, ATP11A, ATP8B4, BACH2, BAIAP2, BBOX1, BCL2, BHMT, BHMT2, BICC1, BICD1, BNIP3L, CACNA1E, CASK, CCDC178, CCDC198, CCND3, CD2AP, CDH6, CDH9, CDK14, CEP112, CGNL1, CHD9, CLDN10, CLIC4, CLSTN2, CMBL, CMYA5, CNKSR3, CNTNAP3B, COL23A1, COL4A1, COL4A2, CREB5, CRIM1, CRYAB, CRYL1, CTSH, CUBN, CYFIP2, CYP3A5, CYP4A11, CYP4F3, DAPK1, DCC, DCDC2, DCLK1, DENND5B, DEPTOR, DGKH, DLG2, DLGAP1, DMXL1, DOCK1, DOCK11, DPEP1, DPYS, DSCAML1, DTNA, DUSP1, EBNA1BP2, EGFR, EGR1, EHHADH, ELF3, ENPEP, ENTREP2, EPB41L1, EPB41L2, EPB41L3, EPB41L4A, EPHA7, EPS8, ESPN, EVA1C, EXT1, F13A1, FAM110B, FAM135B, FAM20C, FBP1, FBXO21, FCHSD2, FER, FGD4, FGF13, FGF14, FGFR2, FGGY, FHIT, FHOD3, FKBP5, FLNB, FMNL2, FN3K, FNDC3B, FOXP2, FRMD4A, FSTL3, FTCD, FTH1, FTL, FUT6, FYB2, G6PC1, GADD45A, GANC, GHR, GLG1, GLIS3, GLS, GLYAT, GMDS, GNAQ, GOLGA4, GOLGB1, GPAT3, GPC6, GPHN, GPR155, GPX3, GRAMD1B, GRIP1, GULP1, HAO2, HECW1, HGD, HIBCH, HIVEP2, HNF4A, HPD, HYDIN, IGFBP7, IL6R, IMMP2L, IQCJ-SCHIP1, IQGAP2, ITGA3, ITGAV, ITGB8, ITPR2, JADE1, JUN, KALRN, KAZN, KCNJ15, KCNK5, KCTD16, KHK, KIAA1217, KIF26B, KLF6, KLHL13, KLHL29, L3MBTL4, LARP4, LIN52, LINGO2, LPIN2, LRCH1, LRP2, LRRK2, MACC1, MAML2, MAP3K1, MAP4, MAP4K4, MAPKAP1, MAPT, MB21D2, MCF2L, MCU, MED13L, MEF2A, MET, MIA2, MICAL3, MIOX, MITF, MLXIPL, MME, MSRA, MT1E, MT1G, MT1H, MT2A, MTMR10, MYLK, MYO3A, N4BP2L2, NBEA, NCEH1, NDRG1, NEBL, NEDD9, NFKBIA, NFKBIZ, NHS, NOX4, NPAS3, NPL, NQO2, NRG1, NRG3, NRP1, NTN4, NUAK2, OSBPL10, OXR1, P3H2, P4HA1, P4HA2, PAH, PALLD, PAM, PAPLN, PARD3, PARD3B, PARP14, PATJ, PAX8, PC, PCDH15, PCK1, PCLO, PCSK5, PDE1A, PDE4D, PDE7B, PDZD2, PEPD, PFKP, PICALM, PKHD1, PLA2G4C, PLCB4, PLG, PLPPR1, PLSCR1, PLXNA2, PPARA, PPFIBP1, PPP1CB, PPP1R16B, PPP1R9A, PPP2R2B, PRICKLE1, PRICKLE2, PRKAG2, PRKD1, PRLR, PRODH2, PROM1, PROSER2, PRUNE2, PTH1R, PTPRD, PTPRK, PTPRM, RAB11FIP3, RABGAP1L, RALYL, RAP1GAP2, RASAL2, RBMS1, RBPMS, RDX, RERG, RETREG1, RFTN1, RHEX, RHOB, RNF144B, RNF152, RNF212B, ROBO2, RORA, RTN4, RTTN, SAMD12, SAMD4A, SAT1, SAT2, SDK1, SEMA5A, SEMA6A, SFXN2, SFXN5, SH3BP2, SH3YL1, SLC12A6, SLC13A1, SLC13A3, SLC16A12, SLC16A9, SLC17A1, SLC17A3, SLC22A11, SLC22A2, SLC22A23, SLC22A6, SLC22A7, SLC22A8, SLC25A42, SLC27A2, SLC28A1, SLC34A1, SLC35F3, SLC36A2, SLC39A5, SLC43A2, SLC47A1, SLC4A4, SLC5A10, SLC5A12, SLC5A2, SLC66A2, SLC6A13, SLC6A19, SLC7A7, SLC7A8, SLC9A9, SLCO3A1, SLIT2, SMAD3, SORCS1, SORD, SOX6, SPTBN1, SRRM2, SSBP2, STK32B, STOX2, STPG2, SUCLG1, SUGCT, SULT1C4, SUPT3H, SVIL, SYNE2, TBL1X, TBL1XR1, TENM3, TFDP2, TINAG, TJP1, TLL1, TMEM178B, TNFAIP2, TNFSF10, TNIK, TNS1, TPCN1, TPD52, TPM1, TRIO, TRPM3, TSPAN9, TTC28, TTLL7, UBC, UBE2D2, UGCG, UGT2B7, ULK4, UNC5D, UPB1, VCAM1, VMP1, WDR72, WSB1, WWC1, WWC2, XYLB, ZFP36, ZFP36L1, ZHX3, ZNF385B, ZNF608, ZNF83, ZNF91

Column: 41467_2021_22368_MOESM4_ESM.xlsx-PT-Differentially_expressed_genes_in_PT
Caption: snRNA-seq and snATAC-seq were performed on five healthy adult kidney samples (Fig. **1**)  Supplementary Data 1
Genes (704): ABAT, ABCA10, ABCA5, ABCC2, ABCC5, ABCC6, ABHD6, ABTB2, ABTB3, ACAA1, ACMSD, ACO1, ACOT11, ACSF2, ACSL4, ACSM2A, ACSM2B, ACSS2, ADAMTS16, ADAMTS17, ADAMTS9, ADD1, ADGRL2, ADK, ADRA1B, AFM, AFMID, AGBL4, AGMO, AGPAT3, AGXT2, AIG1, AK3, AK4, AKT3, ALDH1A2, ALDH1L1, ALDH3A2, ALDH6A1, ALDOB, AMN, ANK2, ANKRD28, ANKRD44, ANKS1A, ANPEP, APBB2, APP, ARHGAP10, ARHGAP18, ARHGAP24, ARHGAP26, ARHGAP42, ARHGAP6, ARHGEF3, ARHGEF38, ARID1B, ARIH1, ARL15, ARNT2, ARSB, ASAP2, ASPA, ASS1, ATP1A1, ATP1B1, ATP1B3, ATP6V0A4, ATP6V0D2, ATP8A1, ATP8B4, ATXN1, ATXN7L1, B4GALNT3, BACE2, BACH2, BAIAP2, BBOX1, BHMT, BHMT2, BICD1, BLNK, BMPR1B, BNC2, BNIP3L, BRAF, CA10, CA12, CAB39, CACNA1E, CACNA2D3, CACNB2, CACNB4, CADM1, CADPS2, CALM1, CAPN12, CAPN2, CARMIL1, CASR, CASZ1, CBLB, CCDC148, CCDC178, CCDC30, CCDC91, CCND3, CCNH, CCSER1, CDH2, CDH9, CDHR3, CDHR5, CDK14, CDK6, CELSR1, CES3, CFAP221, CHDH, CHRM3, CLCN5, CLCNKA, CLCNKB, CLDN10, CMBL, CMIP, CMYA5, CNNM2, CNOT6L, CNTN4, CNTNAP3B, COBLL1, COL18A1, COL27A1, COL4A3, COL4A4, COL4A5, CPEB2, CPEB3, CPEB4, CPNE8, CREB3L2, CRIM1, CRYL1, CSGALNACT1, CTBP2, CTDSPL, CTSH, CUBN, CUX1, CYP3A5, CYP4A11, CYP4F3, CYRIB, D2HGDH, DAB1, DACH1, DAPK1, DCDC2, DDX17, DEFB1, DENND5B, DHTKD1, DIP2C, DIXDC1, DLG2, DMXL1, DMXL2, DNM3, DOCK1, DOCK4, DOCK9, DOK6, DPEP1, DPP6, DPY19L2, DPYS, DSCAML1, DUSP1, DYRK1A, EBNA1BP2, EDA, EFHD1, EFNA5, EGF, EHBP1, EHHADH, EIF4G3, ELOVL7, ENOX1, ENPEP, ENPP3, ENPP6, EPB41L3, EPS8L2, ERBB4, ERRFI1, ESPN, ESRRB, ESRRG, ETNK1, EVA1A, EXOC6B, EXT1, F13A1, FAAH, FAAH2, FAM110B, FAM171A1, FAM20C, FBP1, FBXL17, FBXO21, FCHSD2, FER, FGF13, FGF14, FGFR3, FGGY, FHIT, FHOD3, FKBP5, FLNB, FMN1, FN3K, FNDC3B, FOXN3, FOXP1, FREM1, FRMD4B, FRY, FTCD, FTL, FUT6, G6PC1, GADD45A, GALM, GALNT10, GALNT14, GANC, GBE1, GDA, GGT1, GIPC2, GLCCI1, GLDC, GLG1, GLIS1, GLIS3, GLYAT, GLYATL1, GMDS, GNAQ, GNAS, GOLGA4, GOLGB1, GON4L, GP2, GPC5, GPC6, GPHN, GPR155, GPRIN3, GPX3, GRAMD1B, GRB10, GRB14, GRHL2, GRIP1, GULP1, HAO2, HECW1, HGD, HIBADH, HIBCH, HIF1A, HIP1, HIVEP2, HNF4A, HNMT, HOMER1, HOXB3, HPD, HPN, HS6ST2, HSD11B2, HSD17B12, HSD17B14, ICA1, IGF1R, IGFBP7, IGSF11, IL6R, IMMP2L, INPP4B, INSR, IPCEF1, ITGA2, ITGAV, ITGB8, ITPKB, ITPR1, IVNS1ABP, KAZN, KCNIP4, KCNJ1, KCNJ15, KCNK5, KCNQ1, KCTD1, KCTD8, KHK, KIAA1217, KIAA1549, KIF12, KIFC3, KITLG, KLF12, KLHL13, KLHL20, KLHL3, KNG1, KSR2, KYNU, L3MBTL4, LAMB1, LARP4, LGR4, LIFR, LIMCH1, LIN52, LMO7, LNX1, LPIN3, LRBA, LRCH1, LRP2, LRRFIP1, MACROD2, MAF, MAGI1, MAGI2, MAL, MALRD1, MAML2, MAML3, MAN1A1, MAN2A1, MAP3K13, MAP4K3, MAPT, MARK1, MAST4, MCF2L, MCU, ME3, MECOM, MED13L, MEF2A, MFHAS1, MGAT5, MIA2, MICU1, MID1, MIOX, MITF, MLLT3, MLXIPL, MME, MOB1B, MPC1, MPPED2, MRPS6, MRTFA, MSI2, MSR1, MSRA, MTARC2, MTURN, MTX2, MYH9, MYO10, MYO1B, MYO1D, MYO1E, MYO3B, MYO5A, MYO7B, MYOF, N4BP2L2, NAALADL2, NAV2, NCKAP5, NCOA1, NCOA2, NDRG1, NEBL, NELL1, NFAT5, NFE2L2, NFIA, NHERF4, NLGN1, NLK, NNT, NOS1AP, NOX4, NPAS3, NPL, NPNT, NQO2, NR3C2, NRCAM, NRK, NUDT4, OPHN1, OR2T11, OSBPL1A, OSBPL3, P4HA1, P4HA2, PACRG, PAH, PALLD, PAPLN, PARD3B, PARP10, PATJ, PAX2, PBX3, PC, PCDH15, PCDH9, PCK1, PCLO, PCSK5, PDE10A, PDE1A, PDE1C, PDE4D, PDE7A, PDE7B, PDGFC, PDZD2, PDZK1, PDZK1IP1, PEPD, PGCKA1, PHACTR1, PHF21B, PIK3C2G, PIP5K1B, PKP4, PLCB1, PLCB4, PLCG2, PLCL1, PLEKHA5, PLEKHA6, PLEKHA7, PLG, PLPP1, PLPPR1, PNPLA3, POR, PPARA, PPARGC1A, PPFIA2, PPM1L, PPP1CB, PPP1R16B, PPP1R21, PPP2R2B, PPP2R5A, PPP3CA, PRDM16, PRICKLE2, PRKCE, PRKD1, PRKG1, PRLR, PRODH2, PRUNE2, PTBP3, PTGER3, PTH1R, PTH2R, PTK2, PTPN13, PTPN14, PTPRD, PUM3, QKI, RAB11FIP3, RABGAP1L, RAD51B, RALGAPA1, RALGPS1, RALYL, RANBP3L, RAP1GAP2, RASAL2, RASSF4, RBBP8, RBFOX1, RBFOX2, RBMS1, RBPMS, RCAN2, RDX, RERG, RFX3, RGL1, RGL3, RHOBTB1, RHOBTB3, RNF150, RNF152, RNF212B, RNPC3, RP1, RTN4, RTTN, SAMD12, SAMD4A, SAT2, SCIN, SCN2A, SCN9A, SCNN1A, SDK1, SEC14L1, SEMA6D, SFMBT2, SFXN2, SGIP1, SGMS1, SGPP2, SH3BP2, SH3BP4, SH3YL1, SHMT1, SIK3, SIM1, SKAP1, SLC12A1, SLC12A3, SLC12A6, SLC13A1, SLC13A3, SLC16A12, SLC16A7, SLC16A9, SLC17A1, SLC17A3, SLC1A1, SLC22A11, SLC22A15, SLC22A5, SLC22A6, SLC22A7, SLC22A8, SLC25A42, SLC25A48, SLC26A6, SLC27A2, SLC28A1, SLC2A2, SLC2A9, SLC34A1, SLC36A2, SLC38A1, SLC39A5, SLC43A2, SLC47A1, SLC47A2, SLC4A4, SLC4A7, SLC5A10, SLC5A12, SLC5A2, SLC66A2, SLC6A12, SLC6A13, SLC6A19, SLC7A7, SLC7A8, SLC8A1, SMARCA2, SNTB1, SNX29, SNX30, SON, SORBS2, SORCS1, SORD, SPIRE1, SREBF2, SRRM2, SSBP2, ST18, ST6GAL1, STARD13, STK32B, STK39, STOX2, STXBP4, SUCLG1, SUGCT, SUPT3H, SUSD4, SVIL, SYNE1, SYNE2, TANC1, TANC2, TBC1D1, TBC1D19, TBC1D4, TBC1D8, TBC1D9, TBL1X, TENM1, TFDP2, TGFBR2, THRB, THSD4, THSD7A, TIMM23B, TIMP3, TINAG, TJP1, TLN2, TM7SF3, TMCC1, TMEM117, TMEM213, TMEM52B, TMEM72, TMPRSS2, TMTC2, TNFRSF14, TNFRSF21, TNRC6A, TNS1, TOM1L2, TOP6BL, TOX, TOX3, TPCN1, TPST1, TRABD2B, TRIM2, TRPM3, TRPM6, TRPM7, TSC22D1, TSC22D2, TTC28, TTC38, TTYH3, TUBGCP2, TXNIP, UBE2E2, UGT2B7, UGT8, ULK4, UMAD1, UMOD, UPB1, USP24, USP25, USP3, USP53, UST, UTRN, VAV3, VCL, VGLL4, VPS13A, VTI1A, WDFY2, WDFY3, WDR72, WNK1, WNK4, WSB1, XKR6, XPNPEP2, XYLB, YAP1, ZBTB16, ZDHHC14, ZFAT, ZFHX3, ZHX3, ZMIZ1, ZNF385D, ZNF69, ZNF704, ZNF804B, ZNF98, ZSWIM6, ZYG11A

Column: 41467_2021_22368_MOESM4_ESM.xlsx-PT_VCAM1-Differentially_expressed_genes_in_PT_VCAM1
Caption: snRNA-seq and snATAC-seq were performed on five healthy adult kidney samples (Fig. **1**)  Supplementary Data 1
Genes (390): ABCA10, ABCA5, ABCB1, ABCC6, ABTB3, ACACB, ACSL4, ACSM2A, ACSM2B, ACSM3, ADGRG6, ADGRL2, AFM, AGBL4, AGMO, AK3, AKAP12, ALPK2, ANK3, ANKRD33B, ANO9, ANPEP, AOPEP, APBB1IP, APBB2, ARHGAP18, ARHGAP26, ARHGAP32, ARHGAP42, ARHGAP6, ARHGEF3, ARL15, ASAP2, ATP11A, ATP1A1, ATP1B1, ATP6V0A4, AUTS2, BACE2, BCL2, BICC1, BLNK, BMPR1B, BNC2, CA10, CA12, CACNA2D3, CACNB2, CACNB4, CADM1, CADPS2, CALD1, CAPN12, CASR, CBLB, CCDC148, CCDC198, CCNH, CCSER1, CDH2, CDH6, CDHR3, CGNL1, CLCN5, CLCNKB, CLIC4, CLSTN2, CNKSR3, CNNM2, CNTN4, COBLL1, COL18A1, COL23A1, COL27A1, COL4A1, COL4A2, COL4A3, COL4A4, COL4A5, CPEB3, CPEB4, CPM, CREB5, CRYAB, CSGALNACT1, CYFIP2, DACH1, DCC, DCDC2, DCLK1, DEFB1, DEPTOR, DGKH, DIAPH2, DIXDC1, DLGAP1, DOCK11, DOCK4, DTNA, EFHD1, EFNA5, EGF, EGFR, ELF3, ENOX1, ENTREP2, EPB41L2, EPB41L3, EPB41L4A, EPHA7, EPS8L2, ERBB4, ERRFI1, ESRRB, ESRRG, FAM135B, FARP1, FAT1, FGF13, FIGN, FMN1, FOXP2, FREM1, FSTL3, FTCD, FTH1, GALNT14, GDA, GLIS1, GLS, GLYAT, GPAT3, GPC4, GPC5, GPC6, GRAMD1B, GRB14, GRHL2, GULP1, HAVCR1, HIP1, HNF4G, HOXB3, HS6ST2, HSD11B2, HYDIN, ICA1, IL17RB, INPP4B, IPCEF1, ITGA3, ITGB8, ITPR1, ITPR2, IVNS1ABP, JADE1, KANSL1L, KCNIP4, KCNJ15, KCNQ1, KCTD1, KCTD16, KIF26B, KIFC3, KLF6, KLHL29, KLHL3, KNG1, L3MBTL4, LGR4, LIMCH1, LMO7, LNX1, LPIN2, LRMDA, LRP2, LRRK2, MACC1, MAGI1, MAGI2, MAN1A1, MAP3K1, MB21D2, ME3, MECOM, MET, MGAT5, MICAL3, MME, MPC1, MPPED2, MSI2, MT1E, MT1G, MT1H, MT1X, MT2A, MYLK, MYO10, MYO1B, MYO1E, MYO3A, MYO3B, NAALADL2, NAV2, NBEA, NCEH1, NCKAP5, NEDD4, NEDD9, NELL1, NFE2L2, NFIA, NFIB, NFKBIA, NFKBIZ, NHS, NLGN1, NNT, NOS1AP, NR3C2, NRG1, NRG3, NRP1, NTN4, NUAK2, OPHN1, OSBPL10, OSBPL3, OXR1, P3H2, PACRG, PAPLN, PARD3, PAX8, PCDH9, PDE10A, PDE1A, PDE7A, PDGFC, PDZD2, PDZK1, PHACTR1, PHYHIPL, PICALM, PIK3C2G, PKHD1, PKP4, PLA2G4C, PLCB1, PLCG2, PLEKHA1, PLEKHA5, PLPP1, PLPPR1, PLXNA2, POU5F1, PPARGC1A, PPFIBP1, PPM1L, PPP1R9A, PRDM16, PRICKLE1, PRKAG2, PRKCE, PRKG1, PRODH2, PROM1, PRUNE2, PTGER3, PTH1R, PTH2R, PTPRD, PTPRK, PTPRM, RANBP17, RANBP3L, RASSF4, RBFOX1, RBPMS, RERG, RETREG1, RFTN1, RHEX, RHOB, RHOBTB1, RHOBTB3, RIPOR3, RNF150, RNF152, RNF19A, RNF213, RNPC3, ROBO2, RORA, RP1, RRAS2, SAMD4A, SAT1, SCN2A, SDK1, SEC14L1, SEL1L3, SEMA5A, SEMA6D, SETBP1, SGIP1, SIM1, SKAP1, SLC12A1, SLC12A3, SLC13A1, SLC13A3, SLC16A7, SLC17A1, SLC1A1, SLC22A2, SLC22A6, SLC2A9, SLC35F3, SLC47A2, SLC8A1, SLC9A9, SLIT2, SORBS2, SORCS1, SPATS2L, SPIRE1, SPNS2, ST6GAL1, STARD13, STK39, STOX2, SULT1C2, SULT1C4, SYNDIG1, TACC1, TBC1D1, TBC1D19, TBC1D4, TBC1D9, TENM3, THSD4, TLL1, TMEM117, TMEM178B, TMEM213, TMEM52B, TMEM72, TMPRSS2, TNFAIP2, TNFRSF21, TNFSF10, TNIK, TOX, TOX3, TPD52, TPM1, TRIM2, TRIO, TRPM7, TSC22D2, TTC28, TTLL7, UBC, UBE2D2, UBE2E2, UGCG, UGT2A3, UGT2B7, UMOD, UNC5D, USP53, UTRN, VAV3, VCAM1, VMP1, WDFY2, WNK1, WNK4, WSB1, WWC1, ZBTB16, ZBTB20, ZFP36, ZFP36L1, ZNF385B, ZNF608, ZNF804B, ZNF83

Column: 41467_2021_22368_MOESM4_ESM.xlsx-PEC-Differentially_expressed_genes_in_PEC
Caption: snRNA-seq and snATAC-seq were performed on five healthy adult kidney samples (Fig. **1**)  Supplementary Data 1
Genes (587): ABCA10, ABCA5, ABCG1, ABI3BP, ABTB2, ABTB3, ACACB, ACSF2, ACSL4, ACSM2A, ACSM2B, ACTR3, ADAM10, ADAMTS17, ADAMTS3, ADGRG6, AFAP1, AFDN, AFF3, AFM, AGXT2, AHCYL2, AK3, AKAP12, AKT3, ALDH1A2, ALDH1L1, ALPK2, ANKRD33B, ANXA1, ANXA2, AOPEP, APBA1, ARAP2, ARHGAP10, ARHGAP18, ARHGAP26, ARHGAP29, ARHGEF3, ARHGEF38, ARL15, ARNT2, ASAP2, ATF3, ATP10A, ATP13A3, ATP1A1, ATP1B1, ATP2B1, ATP6V0A4, ATRNL1, AUTS2, BACH2, BBOX1, BCAM, BCL2, BCL6, BICC1, BICD1, BICDL1, BLNK, BMP7, BNC2, CA10, CA12, CABLES1, CACNA1D, CACNA2D3, CACNB2, CACNB4, CADM2, CADPS2, CALD1, CAMK1D, CAMK2D, CAMTA1, CASR, CCDC198, CCDC200, CCDC85A, CCN2, CCSER1, CDH2, CDH6, CEP112, CFAP54, CFH, CGNL1, CHIC2, CHN1, CLCN5, CLCNKB, CLDN1, CLIC4, CLIC5, CLIP4, CLMN, CLSTN2, CMYA5, CNKSR3, CNNM2, CNTN4, CNTNAP3B, COBLL1, COL26A1, COL4A1, COL4A2, COL4A5, CPEB3, CPM, CPSF6, CREB5, CRIM1, CRISPLD2, CRYAB, CRYL1, CSGALNACT1, CTTNBP2, CUBN, CYFIP2, DACH1, DAPK1, DAPL1, DCDC2, DEFB1, DEPTOR, DGKH, DIAPH2, DLG2, DLGAP1, DNM1, DOCK11, DOCK4, DPP6, DPY19L3, DPYD, DPYSL3, DST, DTNA, DUSP1, EBNA1BP2, EDIL3, EFCAB13, EFNA5, EGF, EGFR, EGR1, EIF2AK3, ELMO1, ELOVL5, ENOX1, ENPP1, ENTREP2, EPB41L3, EPB41L5, ERBB4, ERRFI1, ESRRB, ESRRG, ESYT2, ETV6, EVA1C, EXT1, F5, FAT1, FBXL7, FCHSD2, FER, FGD4, FGF13, FGGY, FHIT, FIGN, FKBP5, FMN1, FMNL2, FNBP1, FNBP1L, FNIP2, FOS, FOSL2, FREM1, FREM2, FRMD4A, FRMD4B, FRY, FTCD, FTO, GADD45B, GALNT10, GALNT14, GCNT2, GLDC, GLUL, GMDS, GPC4, GPC5, GPC6, GPR176, GPRIN3, GRAMD1B, GRB14, GRHL2, GRM8, GTF2IRD1, GULP1, HIP1, HIPK2, HIVEP2, HMGCS1, HNRNPLL, HOMER1, HPN, HRH1, HS6ST2, HSD11B2, HSPB8, HYDIN, ICA1, IFITM3, IGFBP2, IGFBP4, IGFBP7, IL15, IL1R1, ILDR2, INPP4B, INSR, IPCEF1, ITGA1, ITGA2, ITGA3, ITGA6, ITGB8, ITIH5, ITM2B, ITPR1, ITPR2, IVNS1ABP, JAZF1, JUN, KAZN, KCNIP4, KCNJ15, KCNJ3, KCNQ1, KCNT2, KCTD1, KIAA1217, KIAA1958, KIF13B, KIF26B, KIRREL1, KIRREL3, KLF6, KLF7, KLHL3, KLRG2, KNG1, LAMA3, LARGE1, LDLRAD4, LIMCH1, LLGL2, LMNA, LNX1, LONRF1, LONRF2, LPP, LRBA, LRCH1, LRFN5, LRP1B, LRP2, MAD1L1, MAGI1, MAGI2, MAGI3, MAMDC2, MAML3, MAN1A1, MAOB, MAP2, MAP3K5, MAST4, MB21D2, MBNL1, MCTP2, MDGA2, MECOM, MED13L, MET, MGAT4C, MICAL2, MICAL3, MIOX, MITF, MME, MOB3B, MPC1, MPPED2, MSRB3, MYO10, MYO3B, MYO6, MYO9A, MYOF, MYRIP, NAALADL2, NALF1, NAMPT, NAV3, NCEH1, NDRG1, NEDD4L, NEDD9, NEK11, NELL1, NFE2L2, NFIA, NFIB, NFKBIZ, NHS, NHSL2, NID2, NINL, NLGN1, NOS1AP, NOX4, NPAS3, NPR1, NPR3, NR3C2, NR4A1, NR6A1, NRG1, NRG3, NRP1, NTM, NTN4, NXN, OCA2, OGDHL, OPHN1, OSBPL10, OSBPL3, P3H2, PAG1, PAH, PALLD, PAM, PAPLN, PAQR5, PARD3, PARD3B, PARD6B, PATJ, PAWR, PAX8, PCCA, PDE10A, PDE1A, PDE3A, PDE4D, PDE7B, PDE9A, PDGFD, PDLIM3, PDZD2, PDZRN3, PGCKA1, PHACTR3, PIK3C2G, PIK3R1, PKHD1, PKP4, PLCB1, PLCB4, PLCE1, PLCG2, PLCL1, PLCL2, PLEKHH2, PLOD2, PLPP1, PLPPR1, PON2, POU6F2, PPARA, PPARGC1A, PPFIBP1, PPM1L, PPP2R3A, PRDM16, PRELID2, PRKAG2, PRKCE, PRKCI, PRKG1, PRODH2, PROM1, PRUNE2, PTGER3, PTH1R, PTH2R, PTK2, PTPN1, PTPN13, PTPN4, PTPRG, PTPRJ, QTMAN, RAB11FIP3, RAI14, RALGPS1, RALYL, RANBP3L, RAP1B, RAPGEF3, RBBP8, RBFOX1, RBMS3, RERG, RETREG1, RFTN1, RFX2, RFX3, RGL3, RGS12, RHEX, RHOB, RHOBTB3, RIC8B, RNF144B, RNF150, RNF152, RNPC3, ROBO1, ROCK2, ROR1, RORA, RP1, RPH3AL, RYR3, SAMD4A, SAMD5, SASH1, SAT1, SCD5, SCN2A, SCNN1A, SDC2, SDK1, SEMA4D, SETBP1, SGCD, SIK2, SIM1, SIPA1L2, SKAP1, SLC12A1, SLC12A3, SLC13A1, SLC13A3, SLC16A12, SLC16A7, SLC16A9, SLC17A1, SLC22A23, SLC22A6, SLC35F4, SLC35F5, SLC39A14, SLC43A2, SLC44A5, SLC4A11, SLC4A4, SLC5A12, SLC6A13, SLC8A1, SLIT2, SLIT3, SNX29, SORBS2, SORCS1, SORT1, SOX5, SPATS2L, SPIDR, SPIRE1, SPOCK1, SPSB1, SRGAP1, SSBP2, ST3GAL6, STK33, STOX2, STPG2, SULT1C2, SULT1C4, SYNE1, TACC1, TACC2, TANC2, TBC1D14, TBC1D9, TBL1X, TBL1XR1, TENM3, TFCP2L1, TGFBR2, TGFBR3, THBS1, THRB, THSD4, TINAG, TLE4, TMEM117, TMEM163, TMEM178B, TMEM213, TMEM52B, TMEM72, TMPRSS2, TMTC2, TNC, TNFAIP8, TNIK, TNRC6A, TNS3, TOX, TOX3, TPK1, TPM1, TPRG1, TRIO, TRPM3, TRPM7, TSC22D2, TSC22D3, TSHZ2, TSPAN12, TSPAN5, TTC28, TUB, TUSC3, TXNIP, UBC, UGCG, UGT2B7, UGT8, UMOD, UNC5C, USP53, UTRN, VAV3, VCAM1, VCAN, VIM, VMP1, VPS41, VWA8, WDFY2, WDR72, WLS, WNK1, WNK4, WSB1, WT1, WWOX, XYLT1, YPEL2, ZBTB16, ZBTB20, ZBTB7C, ZDHHC14, ZFP36, ZFP36L1, ZFP36L2, ZFPM2, ZHX2, ZNF148, ZNF385D, ZNF536, ZNF608, ZNF704, ZNF846

Column: 41467_2021_22368_MOESM4_ESM.xlsx-TAL-Differentially_expressed_genes_in_TAL
Caption: snRNA-seq and snATAC-seq were performed on five healthy adult kidney samples (Fig. **1**)  Supplementary Data 1
Genes (365): ABCA5, ABCC4, ACACB, ACP3, ACSF2, ACSL4, ACSM2A, ACSM2B, ACSS1, ADGRL2, ADGRV1, AFF1, AFM, AGXT2, AHCYL1, AK3, AK4, ALCAM, ALDOB, AP1S3, APBB2, ARHGAP10, ARHGAP6, ARHGEF3, ARHGEF38, ARL15, ASPA, ASS1, ATP1A1, ATP1B1, BCL2, BHMT2, BICDL1, BMPR1B, BNC2, CA10, CACHD1, CACNA2D3, CACNB2, CADPS2, CALCR, CALD1, CASR, CCDC148, CCDC178, CCND3, CCSER1, CDK14, CECR2, CEP70, CFAP221, CFLAR, CGNL1, CHL1, CKB, CLCN5, CLCNKB, CLDN14, CLDN16, CMIP, CMTM4, CNNM2, CNTN1, CNTNAP3B, COL28A1, COL8A1, CPEB3, CPEB4, CREB3L2, CUBN, CUX1, CXCL12, CYFIP2, CYP3A5, DACH1, DENND5B, DEPTOR, DIAPH2, DLG2, DNAH14, DPP6, DPYS, DSCAML1, DZIP1, EBNA1BP2, EFHD1, EFNA5, EGF, EMX1, ENOX1, ENPEP, EPS8, ERBB4, ERRFI1, ESRRB, ESRRG, ETNK1, FAM184A, FAM20C, FARP1, FAT1, FBXL4, FGD4, FGF13, FGF14, FGGY, FHOD3, FKBP5, FRAS1, FRMD3, FRMD4A, FRY, FTCD, FXYD6-FXYD2, FYB2, GABRB1, GALNT18, GLS, GLYAT, GNAI1, GNG7, GNGT1, GP2, GPAT3, GPC5, GPC6, GPHN, GPX3, GRAMD1B, GRB10, GRIP1, GSAP, GUCY1A1, HDAC9, HIBADH, HIP1, HOMER1, HS6ST2, IMMP2L, INPP4B, INSR, INTS6, IQGAP2, ITGA6, ITGAV, ITGB6, KANK1, KATNAL2, KAZN, KCNIP4, KCNJ1, KCNJ15, KCNQ1, KCTD1, KCTD16, KL, KLHL13, KLHL3, L3MBTL4, LIFR, LIMCH1, LIPA, LMO7, LNX1, LPIN1, LRBA, LRMDA, LRP1B, LRP2, MAGI2, MALRD1, MAPK4, MERTK, MGAT5, MGLL, MIOX, MME, MOB1B, MOB3B, MPC1, MSRA, MTSS1, MTURN, MYO1B, MYO3B, MYO9A, MYOF, NAALADL2, NAIP, NAV2, NCKAP5, NDRG1, NELL1, NFE2L2, NHS, NLGN1, NLGN4Y, NMD3, NOS1, NOX4, NRK, NRP1, NTRK2, NUDT4, OPHN1, OSBPL3, OXR1, P3H2, PACRG, PAH, PALLD, PAX8, PBX3, PCDH15, PCDH9, PCSK5, PDE1A, PDE1C, PDE3B, PDE4D, PDE4DIP, PDE7B, PDK4, PDZD2, PDZK1, PHACTR1, PICALM, PIK3C2G, PKP4, PLCB1, PLCB4, PLCG2, PLCL1, PLCL2, PLEKHA5, PLG, PLPP1, PPARG, PPARGC1A, PPFIA2, PPFIBP1, PPM1L, PRDM16, PRICKLE2, PRKAG2, PRKCA, PRKCQ, PRKD1, PRKX, PRLR, PRODH2, PRUNE2, PTBP3, PTGER3, PTPN14, PTPN4, PTPRD, PTPRM, RAB11FIP3, RABGAP1L, RALGPS1, RANBP3L, RASSF4, RBFOX1, RBM20, RERG, RETREG1, RHOBTB1, RHOBTB3, RIMBP2, RIMS2, RIN2, RNF150, RNF152, RNF212B, RNPC3, RP1, RUNX1, SAMD4A, SAMD5, SCD5, SCIN, SCN2A, SCNN1A, SDK1, SEC14L1, SEMA6D, SGIP1, SGPP2, SIM2, SKAP1, SLC12A1, SLC12A3, SLC12A6, SLC13A1, SLC13A3, SLC16A10, SLC16A12, SLC16A9, SLC17A1, SLC1A1, SLC20A2, SLC22A23, SLC22A6, SLC25A33, SLC28A1, SLC2A13, SLC2A9, SLC36A2, SLC47A1, SLC4A4, SLC4A7, SLC5A12, SLC6A13, SLC8A1, SLCO3A1, SLIT2, SORCS1, SOX5, SPATS2L, SPTBN1, SSBP2, ST6GAL1, STK32B, STK33, STK39, STPG2, STXBP4, SUGCT, SULT1C2, SUSD4, SVIL, SYNE1, SYTL4, TBC1D4, TCIM, TENM4, TFAP2B, TGFBR3, THSD4, TINAG, TLE1, TMEM207, TMEM72, TMPRSS2, TOX3, TPCN1, TRABD2B, TRIM2, TRPM3, TRPM6, TRPM7, TTC28, UGT8, ULK4, UMOD, USP53, VCL, WDFY2, WDR72, WNK4, WWC2, XYLB, ZFAND5, ZNF98

Column: 41467_2021_22368_MOESM4_ESM.xlsx-DCT1-Differentially_expressed_genes_in_DCT1
Caption: snRNA-seq and snATAC-seq were performed on five healthy adult kidney samples (Fig. **1**)  Supplementary Data 1
Genes (395): AASS, ABCA10, ABCA5, ABCA9, ABCC4, ABCC5, ABTB3, ACOT11, ACSF2, ACSL4, ACSM2A, ACSM2B, ADAMTS16, ADAMTS17, ADAMTS9, ADGRL2, AFM, AGAP1, AGXT2, AK3, AK4, AKAP13, ALCAM, ALDH1L1, ALDOB, AMY2B, APBB2, ARHGAP10, ARHGAP24, ARHGAP26, ARHGAP6, ARHGEF3, ARL15, ARNT2, ASS1, ASTN2, ATP11A, ATP6V0A4, ATP8A1, ATP9B, ATXN1, BACE2, BBOX1, BCL2, BCL2L1, BHMT2, BLNK, BMPR1B, BNC2, C3orf52, CA10, CA12, CABLES1, CACHD1, CACNA1D, CACNA2D3, CACNB2, CACNB4, CADM1, CALCR, CALD1, CASR, CBLB, CCDC148, CCSER1, CFLAR, CHL1, CLASP1, CLCNKA, CLCNKB, CLDN10, CNNM2, CNOT6L, CNTN4, CNTNAP3B, COBLL1, COL4A2, COL4A3, COL4A4, COL4A5, CPEB2, CPEB4, CPXM2, CRIM1, CRYL1, CTDSPL, CTNNAL1, CTTNBP2, CUBN, CYP3A5, DACH1, DDAH1, DENND2A, DEPDC1B, DGKH, DIP2C, DLG2, DNAAF9, DNER, DNM3, DUSP1, DYNC2H1, EBNA1BP2, EFNA5, EGF, EGFR, EHHADH, ELL2, EMX1, ENOX1, ENPEP, EPB41L3, EPS8, ERBB4, ERC1, ERRFI1, ESRRB, ESRRG, EXPH5, EYA1, FAM20C, FBXO21, FGF13, FGGY, FHOD3, FKBP5, FMN1, FMNL2, FNDC3A, FNDC3B, FOXO1, FREM1, FRMD3, FRY, FTCD, GAD1, GBE1, GCGR, GCNT2, GLIS3, GLYAT, GPC5, GPC6, GPRIN3, GPX3, GRAMD1B, GRB10, GRB14, HIF1A, HIPK2, HMCN1, HOXD3, HS6ST2, ICA1, IGFBP7, IL1RAPL2, IPCEF1, IQGAP2, ITGA2, ITGA6, ITGB5, ITGB8, ITPKB, ITPR1, IVNS1ABP, KANK1, KCNJ15, KCNJ16, KCTD1, KIAA1217, KL, KLHL3, KNG1, KSR2, L3MBTL4, LDLRAD4, LGR4, LHFPL3, LHX1, LIMCH1, LIPA, LMO7, LRBA, LRCH1, LRP2, LRP6, MAGI2, MAML2, MAP2K6, MAP3K5, MARK1, MAST4, MCF2L, ME3, MECOM, MED12L, MEF2A, MIOX, MITF, MME, MOB1B, MOB3B, MPPED2, MRPS6, MSI2, MSRA, MYO3B, MYO9A, NAALADL2, NALF1, NCOA7, NDRG1, NEBL, NELL1, NFIA, NFIB, NLGN1, NNT, NOS1AP, NOX4, NR3C1, NR3C2, NRCAM, NRP1, OGT, OPHN1, OSBPL3, P3H2, PACRG, PAH, PAX2, PAX8, PBX1, PBX3, PCDH15, PCDH9, PCSK5, PDE1A, PDE4D, PDE7B, PDGFC, PDK4, PDLIM5, PDZD2, PDZK1, PDZRN3, PGCKA1, PHACTR1, PHF21B, PID1, PIK3C2G, PKHD1, PKP4, PLCB1, PLCL1, PLPP1, PLPPR1, PLXDC2, PPARG, PRICKLE2, PRKAG2, PRKCA, PRKG1, PRKN, PRLR, PRODH2, PRSS23, PRUNE2, PTGER3, PTH1R, PTH2R, PTPN4, PTPRD, PTPRJ, PTPRM, RAB11FIP3, RALYL, RANBP3L, RAPGEF3, RASAL2, RASGEF1B, RASSF4, RASSF8, RBFOX1, RBPMS, RCAN2, RELL1, RERG, RHOBTB1, RNF150, RNF152, RNF212B, RNPC3, RP1, SALL3, SAMD5, SAT1, SCN2A, SDK1, SEC14L1, SEMA6D, SFRP1, SGIP1, SGSM1, SH3PXD2A, SHC3, SIM1, SLC12A1, SLC12A3, SLC12A6, SLC13A1, SLC13A3, SLC16A12, SLC16A7, SLC16A9, SLC17A1, SLC19A3, SLC22A6, SLC24A3, SLC2A9, SLC4A4, SLC4A7, SLC5A12, SLC6A13, SLC8A1, SLIT2, SNX10, SNX29, SORCS1, SOX5, SPOCK1, SPP1, SPPL2A, SSBP2, ST6GAL1, ST7, STARD13, STK32B, STX18, SUGCT, SVIL, SYNE2, TACC1, TACC2, TANC2, TBC1D9, TBL1X, TCF24, TENM4, THSD4, THSD7A, TINAG, TMEM101, TMEM108, TMEM213, TMEM245, TMEM38B, TMEM52B, TMEM72, TMPRSS2, TMTC1, TNFRSF19, TNS1, TOM1L2, TOX3, TPCN1, TRABD2B, TRIM50, TRPM3, TRPM6, TRPM7, TSC22D1, TSC22D2, TTC28, UGT2B7, ULK4, UMOD, UNC5C, USP24, USP43, USP53, VAV3, VDR, VMP1, WDFY2, WDR72, WNK1, WNK4, XKR6, XYLB, ZBTB16, ZBTB20, ZDHHC14, ZFAND5, ZNF385D

Column: 41467_2021_22368_MOESM4_ESM.xlsx-DCT2-Differentially_expressed_genes_in_TAL
Caption: snRNA-seq and snATAC-seq were performed on five healthy adult kidney samples (Fig. **1**)  Supplementary Data 1
Genes (308): ABCA10, ABCA5, ABLIM1, ABTB3, ACSF2, ACSL4, ACSM2A, ACSM2B, ADAM22, ADAMTS16, ADAMTS17, ADGRL2, ADGRL3, AFM, AGXT2, AK3, AKAP13, ALCAM, ANK2, APBB2, ARFGEF1, ARHGAP24, ARHGAP26, ARHGEF3, ARL15, ASAP2, ASS1, ASTN2, ATP1B1, ATP6V0A4, ATP8A1, B4GALNT3, BACE2, BBOX1, BCL2, BCL2L1, BHMT2, BICC1, BICDL1, BMPR1B, BNC2, CA10, CA12, CACHD1, CACNB2, CACNB4, CADM1, CALB1, CASR, CBLB, CCSER1, CDC42BPA, CDK19, CFLAR, CLASP1, CLDN10, CLMN, CNNM2, CNOT6L, CNTNAP3B, COBLL1, COL4A3, COL4A5, COL4A6, CPEB2, CPEB4, CPXM2, CRYL1, CUBN, CYP3A5, DACH1, DCDC2, DDAH1, DEPDC1B, DIP2C, DLG2, DPY19L2, DYNC2H1, EBNA1BP2, EFNA5, EGF, EGFR, ELL2, EMX1, ENOX1, ENPEP, EPB41L3, EPS8, ERRFI1, ESRRG, EXPH5, FAM171A1, FBXO21, FGF13, FGGY, FHOD3, FKBP5, FMN1, FNDC3B, FOXO1, FOXO3, FREM1, FRMD3, FSTL4, FTCD, GABRA2, GAD1, GBE1, GLS, GLYAT, GPAT3, GPC5, GPC6, GPX3, GRB10, GRB14, HIP1, HIPK2, HMCN1, ICA1, IGF1R, IGFBP7, IQGAP2, ITGA2, ITGA6, ITGAV, ITGB8, ITPKB, ITPR1, IVNS1ABP, KANK1, KCNJ15, KCNJ16, KITLG, KL, KLHL3, KNG1, L3MBTL4, LDLRAD4, LGR4, LIMCH1, LMO7, LRBA, LRCH1, LRP2, MAGI2, MAML2, MAML3, MAP3K5, MAP4K3, MCF2L, ME3, MECOM, MID1, MIOX, MITF, MME, MPPED2, MRPS6, MSI2, MSR1, MSRA, MYO10, MYO1B, MYO9A, NCOA7, NELL1, NFE2L2, NFIA, NFIB, NLGN1, NNT, NOX4, NR3C2, NRK, NTN4, OPHN1, OSBPL10, OSBPL3, OXR1, P3H2, PACRG, PAH, PAWR, PAX8, PBX1, PCDH9, PDE1A, PDGFC, PDK4, PDZD2, PDZRN3, PGCKA1, PHACTR1, PIK3C2G, PIP5K1B, PLCB1, PLCB4, PLEKHA5, PLPP1, PPARA, PPARG, PPARGC1A, PPP1R13B, PRKAG2, PRKCA, PRKG1, PRKN, PRODH2, PTH1R, PTH2R, PTPRD, PTPRJ, PTPRM, RAB11FIP3, RAD51B, RALYL, RAP1GAP2, RASSF4, RBFOX1, RBPMS, RERG, RGS6, RHOBTB3, RNF152, RNPC3, RP1, SALL3, SAMD4A, SASH1, SAT1, SCIN, SCN2A, SDK1, SEMA6D, SIM1, SLC12A1, SLC12A2, SLC12A3, SLC12A6, SLC13A1, SLC13A3, SLC16A10, SLC16A12, SLC16A9, SLC17A1, SLC22A6, SLC24A3, SLC2A9, SLC4A4, SLC5A12, SLC6A13, SLC8A1, SLIT2, SORBS2, SORCS1, SOX5, SRGAP1, SRRM2, SSBP2, ST7, STAC, STARD13, STK33, SUGCT, SYNE1, SYNE2, TBC1D9, TBL1X, TFAP2A, THSD4, TINAG, TMEM178A, TMEM213, TMEM52B, TMPRSS2, TMTC1, TNFRSF19, TNS1, TOM1L2, TOX3, TPCN1, TRPM3, TRPM6, TRPM7, TRPV5, TSC22D1, TSC22D2, TTC28, UGT2B7, ULK4, UMOD, UNC13C, UNC5C, USP24, USP53, VAV3, WDFY2, WNK1, WNK4, WSB1, XKR6, ZBTB16, ZBTB20, ZDHHC14, ZFAND5, ZHX3, ZNF704

Column: 41467_2021_22368_MOESM4_ESM.xlsx-CNT-Differentially_expressed_genes_in_DCT2
Caption: snRNA-seq and snATAC-seq were performed on five healthy adult kidney samples (Fig. **1**)  Supplementary Data 1
Genes (404): AASS, ABCA5, ABCC4, ABTB2, ACSF2, ACSM2A, ACSM2B, ACTB, ADAM22, ADAMTS16, ADAMTS17, ADGRL2, ADM, AFF1, AFM, AGBL4, AGXT2, ALCAM, ALDOB, ANGPT1, ANK2, ARG2, ARHGAP18, ARHGAP26, ARHGAP29, ARHGAP6, ARHGEF10L, ARHGEF3, ARL15, ASAP2, ASS1, ATP11A, ATP1B1, ATP1B3, ATXN1, AUTS2, B4GALNT3, BABAM2, BARX2, BBOX1, BCAR3, BCAS3, BHLHE40, BICC1, BICD1, BICDL1, BLNK, BMPR1B, BNC2, BTG2, CA10, CACNA1D, CACNA2D3, CACNB2, CACNB4, CADPS2, CALB1, CAP2, CASR, CCDC148, CCDC178, CCSER1, CD2AP, CDK14, CDK6, CFLAR, CGNL1, CHPT1, CHRM3, CLCN5, CNNM2, CNTNAP3B, COBLL1, COL4A5, CPM, CRYBG1, CRYL1, CSGALNACT1, CTTNBP2, CUBN, CWH43, CYFIP2, CYP3A5, CYRIB, DACH1, DCDC2, DEFB1, DIP2C, DNM3, DOCK4, DOCK7, DPY19L2, DSCAML1, DST, EBNA1BP2, EFHD1, EGF, EMX1, ENOX1, ENPEP, EPB41L1, EPB41L3, ERC1, ERMP1, ERRFI1, ESRRB, EXOC6B, EYA3, EYA4, FAM107B, FAM110B, FAM171A1, FBXO21, FER, FGGY, FHOD3, FKBP5, FNDC3A, FOXO1, FOXO3, FRAS1, FREM1, FRMD4A, FRMD4B, FRY, FSTL4, FTCD, FYB2, GADD45B, GAREM1, GATA3, GBE1, GDF15, GLCCI1, GLDC, GLIS3, GLS, GLYAT, GOLGA4, GOLGB1, GPC5, GPC6, GPX3, GRAMD1B, GRB10, GRHL2, GRIP1, GTF2IRD1, HDAC4, HIP1, HIP1R, HIPK2, HMGCS2, HS6ST2, HSD11B2, HUNK, IGF1R, IGFBP7, IL1RAPL1, IMMP2L, INPP4B, INSR, IQUB, ITGA2, KAZN, KCNIP1, KCNIP4, KCNJ3, KCNK13, KCNQ1, KCTD8, KITLG, KIZ, KRT19, L3MBTL4, LAMB1, LDLRAD4, LIMCH1, LIPA, LMO7, LRP1B, LRP2, LRRFIP1, LSAMP, MAGI2, MAL, MAP3K21, MAP3K5, MAP4, MAP4K3, MAST4, MCF2L, MECOM, MED13L, MFHAS1, MGAT5, MID1, MIOX, MITF, MLLT3, MME, MOB1B, MOCOS, MPPED2, MSR1, MSRA, MTMR10, MYO1B, MYO1E, MYO5A, MYO9A, NAALADL2, NAV2, NCKAP5, NCOA7, NDRG1, NEBL, NEDD9, NFAT5, NFE2L2, NFIA, NFKBIZ, NHS, NLGN1, NLK, NOX4, NPAS2, NR3C2, NRCAM, OPHN1, OSBPL10, OXR1, P3H2, PACRG, PAH, PAPPA, PAQR5, PAX8, PBX1, PCDH15, PCDH7, PCDH9, PCSK5, PDE1A, PDE1C, PDE3B, PDE4D, PDE7A, PDK4, PDZD2, PFKFB1, PGCKA1, PHACTR1, PHACTR2, PIK3C2G, PITPNC1, PKP4, PLCB1, PLCL1, PLPP1, PLPP4, PLPPR1, PPARA, PPARG, PPARGC1A, PPFIBP1, PRDM16, PRKAG2, PRKCA, PRKD1, PRKG1, PRODH2, PRUNE2, PTBP3, PTH1R, PTH2R, PTPN13, PTPRD, PTPRG, RAB11FIP2, RAB11FIP3, RAD51B, RALBP1, RALYL, RANBP3L, RASD1, RASSF4, RBFOX1, RBPMS, RERG, RGS6, RHCG, RHOBTB1, RNF152, RNF212B, RNPC3, RP1, RUNX1, SASH1, SCIN, SCN2A, SCNN1B, SCNN1G, SEC14L1, SEMA6D, SETBP1, SGIP1, SGMS1, SGPP1, SLC12A1, SLC12A3, SLC12A6, SLC13A1, SLC13A3, SLC16A10, SLC16A12, SLC16A7, SLC16A9, SLC17A1, SLC1A1, SLC22A6, SLC2A9, SLC38A1, SLC38A11, SLC47A1, SLC4A4, SLC4A7, SLC5A12, SLC6A13, SLC7A1, SLC8A1, SLC9A2, SLC9A4, SLIT2, SMAD3, SNTG1, SON, SORCS1, SOX5, SPATS2, SPIRE1, SRGAP3, SRRM2, SSH2, ST3GAL6, STARD13, STIM2, STK32B, STK33, SUGCT, SUSD1, SVIL, SYNE1, SYNE2, SYTL2, TACC1, TANC2, TBC1D9, TBX2, TCF12, TENM1, THSD7A, TINAG, TLK1, TLN2, TMEM178A, TMEM51, TMEM52B, TMPRSS2, TMTC2, TNFRSF19, TNS1, TOP6BL, TOX, TOX3, TPCN1, TPST1, TRAK1, TRAPPC9, TRHDE, TRPM3, TRPM7, TTC28, TTC39C, TXNIP, UBE2E2, UGT2B7, UMOD, USP53, VAV3, VEPH1, WNK1, WSB1, WWC1, WWTR1, XYLB, YAP1, ZBTB16, ZDHHC14, ZFAND5, ZHX3, ZNF208, ZNF385D, ZNF704
